Paper: PMC8586701 (part 1 of 2)
Gene lists read by software from the paper's tables and supplementary files (Rummagene). Names were converted to human gene symbols, whatever the organism studied; row order is not kept.

Column: DataSheet1.XLSX-Krill_oil-astaxanthin-Symbol
Caption: Click here for additional data file
Genes (60): ALOX15, LBR, CD40LG, TNNT2, CDK6, CYP2B6, HTRA2, SELP, ODC1, SMAD3, BIRC3, PINK1, LOX, CCL2, MMP13, ABL1, JAK1, MARK2, SERPINC1, COX5A, POU5F1, ITGA2B, CCND1, MYC, CCND2, CAT, DDR1, STAT3, PARL, MAPK14, CYP2C19, HAX1, XIAP, TNFRSF8, RPS6KA5, CXCL8, LDLR, MAPK8, F2, LYN, PRKCD, PRKN, PTGS2, NOS2, AIFM1, BIRC5, GJA1, SOD1, CDK4, CYP3A4, PCSK9, F7, JUN, SRD5A1, ZFP42, TRAP1, NFKBIA, HMOX1, MMP1, ALOX5

Column: DataSheet1.XLSX-Krill_oil_-DHA-Symbol
Caption: Click here for additional data file
Genes (786): FFAR1, VCAM1, SEMA4G, HSPA5, IL2, CYP2J2, STAT5B, DAGLA, LPL, PRSS8, TP53, INTS8, BMP5, FGF20, CYP26A1, PPIG, PITPNM1, PLSCR2, AR, PLD1, KCNE1, HCRT, ADAMTS5, NR1H3, S100A12, FFAR4, ATP10D, CHKA, GCKR, SCGB1A1, LTBP4, SELE, GH1, ACP3, ADAMTS4, TJP1, ENPP2, F7, IL3, AKT3, PDGFRB, ALPP, CTNNB1, PLB1, TLR6, FOXP3, BDNF, FGFR3, TXNRD1, MTCH2, APOE, PPA1, ACOT7, TLR4, CDKN3, STOM, NFKBIA, GSTO1, SERPINA6, KIT, NR1H2, MYCN, GHR, SLC27A6, ABCB4, GPX2, GPD1, GRIN2A, SLC27A4, MAT2B, CSF3, NAMPT, F5, CRH, HSD3B1, SEMA4B, SOD1, FADS1, PEX16, HSD3B2, ACSBG2, BID, FABP12, NQO1, CYP17A1, PGD, PRKAB1, CYP4F3, TNF, KEAP1, APOA1, GRK6, CASP7, BRCA1, FDPS, PCYT1A, FGF8, ALPI, TNXB, ATP1A2, IL10, CYB5A, ARSH, PRKCD, ACAA1, PRKCE, XDH, IGFBP1, GPX1, PDGFD, CD59, KLK3, GZMB, GSK3A, YWHAH, TYMP, APRT, GH2, ABCG8, BMP6, MFSD2A, DIABLO, PEX2, CGB5, GK, RHOA, BMP2, FGF21, ATP11C, ACOT1, UGT2B7, ALPL, HPD, MYB, FGF23, ALPG, ALB, HDGF, PLD4, ABCD1, GMFG, SULT2B1, MOGAT2, ARMS2, TMEM258, MDK, FGF5, APAF1, LTBP2, SREBF2, PTH, SLC4A4, KLF10, LTBP3, PEX26, CYP2E1, BMP1, LRAT, VEGFB, SQSTM1, PEBP1, PBX1, PTN, LHB, ANXA5, NPPA, SORL1, MMP9, MAP2K1, CASP10, PDGFB, DBH, IQCJ, SIGMAR1, ATP10A, PLA2G1B, PITPNM3, MLX, IRAK1, ZNF536, STAT3, ACOT4, RARA, FGF18, IL17A, SEMA5A, CCND1, PDPK1, SERPINF2, CDK2, PDIA2, NR1I3, PRKAA1, TALDO1, IGFL4, FGF12, DUSP1, YWHAQ, HSPB1, THPO, PRC1, CCL20, ATP9A, FGF6, EGFR, TOP1, INCENP, ATP8A1, PIK3R3, PLD2, TTR, CAT, SLC22A8, YWHAZ, PLSCR3, FABP7, CXCL10, PGR, LCAT, TOP2B, SLC1A3, NRG4, PARK7, ATP8B1, APOB, TAX1BP1, LIPC, PRKCA, MTOR, BECN1, NTRK2, GNPAT, NOX4, CTSD, BCL2L11, PITPNM2, JAK1, PARP1, ARRB2, ADCY10, HSD17B13, SAA1, FGF10, IDE, DBN1, COX5A, CFLAR, PCYT1B, ADCY1, S100A8, ATP11A, CPT1A, GPR32, ITPR1, MMP13, FASN, LEFTY2, SOCS3, BGLAP, SNAP25, CETP, TNFSF11, VEGFA, FFAR3, FGF4, ALOX5, SOD2, TBXA2R, TNFRSF10B, FOS, RXRA, TXN, BMP4, LTBP1, PCNA, UCN, ABL1, CD14, UTS2, ACSL4, SERPINC1, PLA2G12A, FADS2, TM6SF2, KITLG, CCNB1, SLCO1B3, TRAF6, CAV1, ICAM1, TGFB3, NR4A2, TGFBR1, FOXG1, CASP2, HGF, IL2RA, YWHAG, SERPINE1, FLT1, ACOT2, NOS3, TPT1, CLC, KCNN4, CEL, TIMP3, ALOX12, TLR1, GYPC, ACOX1, THBD, LPCAT2, IGF1R, UCP1, GPT, GHRL, SLC2A3, NPTX2, NPTX1, CREB1, XIAP, EGF, PLSCR4, CYP4F2, LGSN, MMP7, GDF6, IFI27, GAS6, STS, PTGS1, VEGFC, PPARA, OGFR, PDGFA, CFH, GDF15, PEBP4, EPO, SLC2A12, DLG4, LPCAT3, ELOVL5, RAC1, OXA1L, SYCP2L, GGT1, GAS2, SREBF1, NXPH1, NFIA, PLA2G2C, RHO, OGN, PIK3R4, MMP3, TIMP1, CCNA2, PDP1, CPT2, H3C15, FASLG, BMP7, NTF3, KRAS, PTH1R, NRG1, TERT, ATP8B3, PAX5, HPRT1, BCL2L15, SERPINA7, MMP2, IKBKB, PLA2G5, PDGFC, ADAMTSL1, NOS1, F2R, ODC1, PLA2G6, GRIN2B, FGF17, CDK1, SLC1A2, PITPNA, LCT, VAMP1, UGT1A1, PSIP1, GAS1, ACADL, MC2R, PRL, NOS2, JUN, ADIPOQ, NRG3, BAD, SEPHS1, SLC17A5, BTC, PLAT, AIFM1, FGF14, PTEN, SELP, PDXDC1, PLA2G2D, GAB1, ABCB11, PLD3, CSF2, CDKN1B, PITPNB, MS4A1, IL1B, MLXIPL, FGFR2, PROK1, SLC1A1, CCNH, NRIP1, PRDX5, TIMP4, GNRH1, ATP11B, HMOX1, CASP4, CYP11A1, VEGFD, IL2RB, VDR, EGR1, PLA2G2A, SULT2A1, GSTO2, GDF10, NLRP3, FAAH, PCK1, SCP2, BMP8A, STIM2, MYRF, AKT2, SAA4, P2RY12, RNF146, CRYAA, CYP1A2, IL18, DPAGT1, GDF2, FEN1, PLPP3, PARP3, HSPG2, GFER, GRHPR, PLA2G10, ELOVL2, SLC10A6, CASP9, FGF16, PLCD3, PTDSS1, AREG, SPRR2F, PON1, PLIN1, DPP10, IL9, DRC4, LPA, HPGD, TNFRSF11A, CYP19A1, LGALS4, PPBP, PRKACA, CCL5, IL4, GSK3B, CYP2C19, IGF2, PLA2G4F, FGA, HOGA1, NFE2L2, HMGCR, TGFB2, CEPT1, GDF5, GALNS, APP, CLEC11A, PLD6, CAMK2G, KNG1, CXCL8, PLA2G2F, FABP5, YWHAE, PLA2G15, BIRC5, FLT4, SLC2A2, BIK, ABCB1, GPC6, ATP10B, PTGES2, BCL2L12, RBP4, SPON1, FGF13, SCD, HBG2, SLCO1B1, GPR84, CYP2C8, CYP4V2, FGF22, NPC1L1, MAP1LC3B, HLA-DPA1, PLA2G4E, SLC27A1, MTHFR, TIMP2, LIPG, SLC10A2, G6PD, SLC2A1, STAT6, NRP1, ABCG5, ABCC2, YWHAB, AKT1, LPCAT1, GSR, NTF4, CYCS, SYP, CASP1, HADHA, BCL2L1, FBP2, MCL1, TF, CHPT1, SULT1A3, LYPLA2, SOAT2, NRP2, COG2, CASP6, BDKRB2, AHSP, CSF1, LEP, PNPLA6, FGF1, PIK3R1, LACTB, CFTR, CYP21A2, MAP3K1, MAPK10, TGFB1, ELOVL4, FGF7, MMP8, FOXO1, MPO, CXCL12, GDF9, CYP1A1, SDC1, GLRX, VWF, CCL2, HSD17B2, CHUK, TSHZ3, SLCO1A2, PLA2G3, NR5A1, MAPK1, CDC25C, PLA2G4C, APOA5, HSD17B4, ATP8A2, TFRC, SLC8A1, PPARD, C1orf87, BMP3, SRD5A1, NTRK1, PTDSS2, RXRB, PLA2G4A, CDKN1A, IFNG, FGF11, FLG, OXTR, CYP2D6, AGPAT3, F3, PPARG, POMC, ABCB7, IGF2R, ACSL5, LIPE, LYPLA1, PTPA, ATP8B2, PLA2G2E, ABCA1, SLCO2B1, SLC30A3, CRP, TLR2, FTH1, BRAF, GHRH, CYP2U1, PIK3R5, PTGS2, UCP2, HIF1A, JADE1, CRIPTO, PLA2G12B, BCL2A1, LY96, E2F1, HADHB, SMPD2, PLA2G7, CGA, GLG1, MET, SIRT1, GCK, HMGCS2, SEMA3A, BDH1, INS, ADRB1, CP, CALCA, FGFR4, SERPINF1, ADRB2, RAC2, PLA2G4D, CASP3, FGFR1, STX3, CCN2, MAP3K14, RUNX1, SHBG, FADS3, PLIN2, BCL2, TGFA, ACE, PRKCB, FAS, ADGRF1, SOAT1, RXRG, SNCA, THBS1, KCNMA1, ADAMTS3, PRKCG, POLR2L, AGPAT4, PIK3CG, SRC, ARFGAP1, RASGRP1, MAPK14, NRG2, LDLR, MYD88, RBP3, FYRD1, TKFC, CTLA4, IGF1, EFS, IFNA1, PIK3R2, KDR, CDKN2A, SLC5A6, SGMS1, AGXT, FGF2, MYC, SGMS2, MIP, S100A9, PLSCR1, SLC23A1, ESR1, STAT5A, CD36, BEST1, FABP3, ABCC11, SMPD1, ANGPTL6, NGF, NUDT6, OLR1, GATA6, SLC23A2, BMP10, FGF19, CDC42, LEFTY1, CDK4, HBEGF, IL6, UGT1A9, PCTP, GNRH2, P4HB, ALOX15, PLSCR5, CASP8, SLC4A8, ACSL1, IGFBP3, CYP3A7, CTSL, ADORA1, MAPK3, GPX4, ESRRB, CYP2C9, LTA4H, TNFRSF11B, OXT, SLC22A6, JAK3, CASP5, CD79A, NGFR, TNFRSF1A, UMPS, PGF, CYP3A4, RAB3IL1, PLA2G4B, SLC5A1, PLTP, SMAP1, NTRK3, PENK, TGFBR3, ATP8B4, NFKB1, PEMT, PNPLA3, MAPK8, MMP1, IL5, BAX, PDGFRA, SCARB1, NR4A1, MAPT

Column: DataSheet1.XLSX-Krill_oil-EPA-Symbol
Caption: Click here for additional data file
Genes (996): F5, RNGTT, GRIA3, CYP2R1, GABRD, SLCO1A2, CYP20A1, CASP9, CACNA1C, PTPN6, SNCA, PRKAR1A, DRD4, MAP2K1, KCNB1, GRIK2, ERAS, CXCL1, IFNG, RUNX1, PNMT, LIPE, CALCA, SPCS1, APRT, EGR1, ADSL, IL2, MAPK1, TRPM8, MMP9, SLC18A2, F2, GABRA4, TSPO, AGRN, GABRA3, FMO3, AKR1A1, MDH2, KLF2, GCKR, IL1RAPL2, GABBR1, CYP1A1, UCP2, F2R, LIF, IL5, UCP1, FASN, PTHLH, CCKBR, GABRB2, GRIN1, SLC22A4, BDKRB2, CA9, SLC25A18, SLC22A10, ADAMTS5, TAC3, TFRC, KCND1, MAPK7, MGP, TNFRSF11B, HPGD, CHGA, CD163, HCRT, CYP1B1, ADAMTS4, CXADR, ACOT1, HSPD1, PTS, EPHX2, DUSP19, SLC4A7, SCD, ARSH, AGPAT3, CHRNA7, DHFR, LDLR, UGT2B7, SLC17A5, CHRNB3, FADS3, PRKAB1, PTGER1, CES1, DAGLA, CYP27B1, CTNNB1, DDIT3, C1orf87, SLC4A10, SOD2, GPT, MMP2, TRPC1, DBH, NCOA6, SERPINA1, PPARD, IL3, CYP2C19, DIABLO, CYP2C9, CNR2, CSF1, BRAF, IGFL4, GAL, TPO, SCN9A, GADD45A, TNFRSF11A, PDE4A, RIMKLA, NOS1, UGT2B10, RPS6KA3, F9, HMGCR, HIF1A, TUBA1A, SLC4A8, GSTT1, ABCA1, STS, CACNB2, TUBB, TLR2, SREBF2, LOX, S100B, GDNF, TXNRD1, CYP1A2, TOP1, CHRNA9, CYCS, S100A8, PPP1R1B, CGA, LYVE1, CDKN2A, GGT5, PDK4, ELOVL2, FAHD1, TNFRSF1A, KCNA3, DNPEP, NLRP3, ADAMTSL1, PRKCA, KCNC1, GATA4, CPQ, DPAGT1, PLAU, MUSK, NAT2, NADSYN1, IFNA1, FMO1, GOT1, TNFSF11, SDHB, LIPG, SPP1, FTCD, GSS, ADCY10, GSTM1, GUSB, GRIN2A, MAOA, AGTR2, UGT1A4, VEGFA, GHRL, CPOX, CEBPB, PTPN11, SDHA, THBD, GMPS, CASP8, FABP7, GGT7, NOS2, SIRT1, TSHZ3, VIM, HSPB1, MAP2K4, SLC7A11, SULT1E1, KCNA6, SLC4A4, CACNA1B, CRH, NOTCH1, ASL, GGT1, KCNA1, SLC1A1, S100A12, INCENP, GRM6, CASP1, MMP3, RPS6, TACR1, BCAT2, KCNK5, SELL, TRPV3, GABRG1, PPAT, CXCL8, PROS1, TRAF3IP2, MMP13, HLA-DPA1, CDC42, HSF1, ALB, EPHX1, SLC16A10, DDX42, HELLS, AKR1C1, MPO, ADORA2B, TRAF6, ELOVL5, PCK2, RNASE3, CACNA1A, KRT18, GRIK1, ANXA1, CHAT, CTSG, ODC1, CXCR4, SLC22A7, IL4, B3GAT1, PPARGC1B, FEN1, ALOX5, SYP, FABP12, ABCB1, SOD3, AZIN2, CTPS1, GABRR3, GNAI1, OPLAH, HTR3B, GOT1L1, CCND1, ADM, MYLK, SLC22A3, P2RX3, HPRT1, SLC9A3, TRPA1, NT5E, SCN3A, PARP1, DDC, ELOVL4, CYP24A1, TAF4, BID, RHOA, PRKCB, BGLAP, FECH, IL1A, TTF2, BAD, FBN1, LTF, TUBA4A, CA2, ADK, FCER2, GSR, NTRK2, EPAS1, ACSL3, DRD1, FGF23, PRSS53, KDM1A, FLT3, CFP, ADIPOQ, VKORC1, CCK, B2M, NAMPT, POR, DNAI1, SERPINC1, PPARA, CAT, PEMT, COX5A, NPY, GRIN2C, APOE, MAPK3, BMP6, MMP1, AGXT2, TOP2B, PLTP, HRAS, THBS1, GRIA4, ADPRH, LGSN, EEF1A1, ATP1A2, TRPV1, CA4, ELN, ALDH4A1, CMA1, KNG1, SLC1A7, BAAT, PEPD, CASR, ASIC3, UGT1A1, CACNA1D, CYP2E1, RIF1, GPR32, RYR1, ORM1, RNPC3, TPH1, PML, MAPK14, IDO1, PROC, BEST1, MAP2, LPL, PTGS2, CYB5R3, ADAMTS3, ALDH9A1, NAGS, SCARB1, STAT5A, CACUL1, IL1B, RSAD2, IVL, MTHFR, IFNA2, NTRK1, CLEC4M, CCL20, CLEC4G, PTK2B, ENPEP, TF, IKBKB, ANG, NPPA, EPB41, SLC6A2, ABCG8, CYP27A1, ELOVL3, RAF1, EGF, ERBB2, CD36, GPHN, MCFD2, GRIN2B, SLCO1B1, FABP2, ACHE, GALR1, ICAM1, TNFRSF10B, RPS27A, CD160, GABRE, SCN7A, PIK3C2A, PDYN, RIMKLB, GPAM, SLC12A5, AR, TMEM37, S100A9, HMOX1, INHA, ACP1, SLC27A6, TFF2, AGXT, GRIK5, ESR2, G6PD, CACNB3, NXPH1, ASNS, CYP3A5, CDKN1A, IL2RA, JUN, SLC12A2, HMGCS2, GLS, HSD11B2, PIK3CG, PADI4, ARMS2, CD79A, HLA-DRB1, PDX1, PTGER3, GJA1, CHRNA4, KCNMA1, ACOX1, PTPN3, FFAR1, SLC6A4, MAP3K1, GABRG3, LOC102724197, PFAS, CSN1S1, PTBP1, BCHE, MME, CYP4F2, F10, CYP2C8, BIRC5, TBXA2R, GPT2, CHRNA3, TLR3, SLC12A6, AASS, CCNA2, MAP1LC3A, KCNQ1, GRM4, SERPINA7, MYRF, ESR1, HNF4A, KLK1, GAST, PAFAH2, PGM3, PLEK, ALK, PSMC6, ACSL4, DRD2, EIF2S1, FAH, IL1RN, NEDD4, CFTR, KCNC2, PCNA, SERPINA5, IGF2, KCND2, ATF4, CYP11A1, JAK2, GBA1, GLUD2, COMT, UGT1A10, SETD2, EGLN1, GABRA5, ALOX15, RB1, PTGES2, REN, ETS1, GFPT1, FGF2, TTR, ABCG1, ATP1A1, MIF, FFAR4, NR3C2, KRT12, PRKG1, TMEM258, CFLAR, PLA2G4A, FGF4, CHRNB4, KCNB2, CAMK2G, SLC22A8, SLCO2A1, TPR, ITIH4, KCNJ13, PLA2G7, GABRA2, RAB3IL1, SUOX, DNAH8, TXK, PF4, RARS1, CDK2, GRIA1, IL2RB, IQCJ, ADA, CCL2, SLC4A1, FXN, ALOX12, KRT1, PTH, EGFR, KRIT1, PPIB, CD14, STAT3, IL7, VKORC1L1, CD59, DRD3, GOT2, FADS2, MYC, RPS12, TIMP3, DCK, KRT8, SLC1A2, CYP19A1, MYH6, VDR, ESD, GNRH1, IL18, GATC, SDHD, TRPV4, IVNS1ABP, CYP4V2, LIPC, SLC12A1, SOD1, F3, KYAT3, TMPO, GLYAT, GSTP1, MAPT, FAS, GGT6, NFIA, LEP, PLCB1, TRIM22, CSF3, CHRNA6, HBB, SLC1A6, CEACAM3, PNPLA6, TM6SF2, FOLH1, ELANE, TAT, ACOT8, LACTB, GLUL, DDX5, ADORA2A, TACR2, GRM8, BDNF, CCR7, SCT, PPIG, SCN5A, CANT1, RYR3, HSP90AA1, STX1B, STIM2, PTEN, GLRB, GGCX, ADCYAP1, CD209, VWF, ANKK1, NPC1L1, CCL5, SCP2, OXT, SLC4A5, CP, HBG1, CYBB, BNIP3, ACE, PPIC, GC, ASPH, SLC26A5, SLCO1B3, DPYD, AOX1, MB, VHL, TLR7, MAP7, AKAP13, SEPHS1, FDPS, JADE1, IL13, INS, PPBP, CDK12, SELP, TIMP1, CSF2, NFKBIA, APP, FGA, BACE1, GRM2, LBR, NFE2L2, IL11, OAT, IL6, GRIK3, UGT1A9, GRIA2, DDHD1, TGFA, HGF, GAD2, HINT1, TFAP2A, KCNA10, AMPD3, CALU, KCNJ5, CRAT, GRIN3B, FH, SRGN, ADORA1, GLS2, CD40, RASGRP1, GABRR1, PNOC, SCG2, BCAT1, EPO, GLUD1, NR1I2, CHUK, ZNF536, ABCC2, KYAT1, CYP2A6, GABRQ, AHR, ABCC8, KCNA5, LCAT, CETP, SDHC, ALPP, AKAP1, GATB, SCN10A, IRS1, ASIC1, HBG2, FLI1, TH, SULT1A1, LPA, GFPT2, KCNA2, VIP, EARS2, LEPR, PNPLA3, ABCG5, MBOAT7, MYB, GABRB3, ADAM10, AGTR1, TKT, EPRS1, PTGS1, LCT, EDNRA, AKR1B1, STX4, SLCO4C1, GRM7, NR1H2, MUC1, KCND3, CACNA1S, KEAP1, RAC1, CD63, SLC22A11, NOS3, CACNA1F, CD58, PDPN, PLCG1, PSG2, SELE, SLC8A1, KCNN1, APOA1, GABRG2, FTH1, MUC5AC, NR1H3, IL10, CYP2B6, SULT1A3, HDAC1, NAGLU, CYP4F11, CYP2C18, SLC12A4, CAD, CHRM3, CYP2J2, LTA4H, NFKB1, KCNE1, CHRM1, CYP3A4, PPARG, SLC22A1, MAPK8, ARRB2, TNF, UGT1A6, UGT1A3, PLAT, CHRNA2, SKP1, CACNB4, DNMT3A, CDKN3, TERT, IFNB1, PDXDC1, MT3, GDA, OPRM1, GARS1, APOH, CHRM2, ITGAL, PLCB4, UGT1A8, MAP10, SGCB, FOXG1, CASP3, VCAM1, PTH1R, SLC10A2, SLC22A6, SFN, CGB5, TUBA3C, ITFG1, SERPINF2, FABP5, DSPP, CFH, NGFR, MMP8, PRKCE, RAC2, TPMT, LDHA, NQO1, BMP2, ADGRL3, YWHAQ, CHRNB2, HRH3, FADS1, KCNC3, ADORA3, PLD1, MPG, CMKLR1, GAS6, NCOA3, F7, RARA, OXA1L, HSPA4, F2RL1, IL17A, CAMP, SCIN, SLCO2B1, TRIM52, ABAT, BECN1, NPR1, CCNH, CEL, SLC25A22, ANXA5, CYP2A13, TAC1, DLD, CYP2D6, SOAT1, SLC1A3, PLP1, DUSP2, SLC16A1, GRM3, TIMP2, GLRA3, JAK1, APOB, NTS, UGT2B15, CXCL10, BRCA1, JAK3, SYCP2L, MAPK10, CYP4F3, GCLC, BCL2, ACVR1, SLC12A7, SLC4A9, TGFB1, PNP, AADAT, TLR4, HRH2, TXN, ACSL1, GCLM, GAD1, KITLG, GFAP, PRSS8, OPRK1, SRC, GRIN3A, KCNA7, FOS, MAT2B, HRH1, PLA2G2A, NGF, CACNB1, GABRB1, GABRP, ACOT7, GLRA2, TYMP, CYP3A7, SLC6A3, UGT1A7, CRP, SERPINE1, GRM1, GABRA6, MAOB, PHOX2B, AXL, CAV1, LEO1, GABRA1, RYR2, PIK3CA, PLIN2, ACOT2, CD47, SUMO1, NPAS3, GALR2, CTPS2, HSPA1A, CYP2A7, KCNA4, CHRNA1, CHRNA10, AHSP, TP53, SIK2, CNR1, OPRD1, PHB2, TACR3, GRIK4, PRDX5, GRIN2D, FLG, ABCG2, CHRNA5, NTF4, SLC22A2, ENOX2, EDN1, ACOT4, ALDH18A1, ABCD1, HSPG2, CCN2, SLC27A1, BCL2L1, TNXB, PLA2G6, GABRR2, GLRA1, HSPA8, SLC22A5, PTGER2, TRPV2, CAPN2, KDR, QRSL1, NTF3, AKT1, DGKQ, ME2, GRP, CEACAM5, MBP, IL9, FABP4, XIAP, FPGS, KRAS, XDH, ENPP2, NR1I3, PSAT1, CPT2, SCN11A, F8, KCNH2, LPO, SREBF1

Column: DataSheet1.XLSX-Krill_oil-Symbol; DataSheet1.XLSX-Krill_oil-eliminate_overlaps-Symbol
Caption: Click here for additional data file
Genes (1412): PDGFD, TPMT, CASP8, TBXA2R, UCP2, FGF23, CDK2, YWHAB, KCNE1, GDF15, FGF16, ADAMTSL1, HCRT, NAGS, NOS2, CASP6, RNASE3, KCNA7, PEX26, ALOX12, UGT1A7, AGTR1, IVL, MMP1, CEBPB, LGSN, KRT8, INTS8, SULT2B1, KCNC3, STAT5A, MAPK14, CYP2C8, PLA2G7, CNR2, BTC, PDGFRA, GLUD1, PARK7, PNPLA3, GRIK1, FAAH, ASL, CSN1S1, FGA, CD36, ICAM1, ANXA5, RXRA, JAK1, AGRN, GSTM1, GYPC, DRD1, PIK3R4, CCL2, GLUD2, ESR1, FEN1, PLA2G6, CACNA1C, PLSCR3, SLC22A7, SGCB, CDKN3, F10, CHRNB2, NTF3, HRH1, PARP1, GRIA2, MAPK7, FFAR3, CTSG, FTCD, GHRL, SULT1A3, TLR6, SLC22A1, TGFB2, COG2, RNPC3, LACTB, MFSD2A, CHRNA5, PITPNM2, ACSL1, AGXT2, ADAMTS4, GDA, NR4A1, NRP2, ACOT8, NFKB1, SLC22A11, GCLM, PRKACA, HBG2, IGF2, NR4A2, KCNK5, CACNA1F, PDXDC1, PDYN, LOX, PLA2G4A, ASIC1, SCN3A, SLC9A3, IL2RA, GRIA4, TERT, GZMB, UTS2, YWHAZ, SLC17A5, SLC16A10, PLB1, CCK, BCL2L11, PON1, TACR1, GNAI1, GLRB, FADS1, BMP4, GAD2, FFAR1, SAA4, SRC, KEAP1, SLC30A3, UGT2B7, P2RX3, ENOX2, EGR1, SMPD2, CHRNA9, SERPINF2, SLC4A5, AKR1C1, ETS1, BMP5, IL1RN, PIK3R3, HLA-DPA1, GFER, GDNF, TMEM37, MPG, FLT4, CASP3, NOS1, MAPT, ACSBG2, CXCL8, NPPA, TACR3, GRIA3, IGFL4, KCNB1, CYP1B1, SLC18A2, GABRA1, TGFB1, NQO1, SELE, GATB, CYP27B1, TMEM258, BIK, CTNNB1, MYRF, KCND2, MAPK10, PLA2G1B, SLC6A2, SCN5A, MTCH2, FOLH1, REN, PLCB4, BAAT, STX4, PPBP, SYCP2L, OGN, FADS3, POU5F1, PCNA, CANT1, FAS, HADHA, MTHFR, SULT1A1, S100A12, GLRX, PEPD, DRC4, PIK3CG, PTEN, JAK2, BMP1, LGALS4, CPT2, GABRR2, PGR, STOM, CPOX, BCL2L15, TALDO1, TXK, RNF146, MAP3K14, CD14, FMO3, HRH3, PLCB1, BRCA1, NFKBIA, DDIT3, SIRT1, KLF2, CHRNA1, MAOB, ELOVL2, ADRB2, PRKAR1A, ARMS2, KCNA1, BCHE, VEGFA, SOD3, F3, KRT1, IL6, MCL1, ATP10D, TAT, TRPV4, TRAF6, DBH, ALPP, BIRC3, PENK, XDH, CDK12, AHSP, NRG1, OAT, DPP10, PLAU, CYP17A1, ADGRF1, TP53, SLCO2B1, KCNA2, AKT1, SLC22A3, GATC, GSTP1, PIK3C2A, SLC1A2, FASN, LIPE, GARS1, NTF4, MMP8, F2RL1, AGTR2, DDHD1, CRP, PPARGC1B, BDKRB2, KDM1A, MCFD2, IGFBP1, SKP1, INCENP, SLC23A1, KLK3, MAPK3, DLD, PRKN, PCTP, SOCS3, CEPT1, PLTP, SLC22A10, CTSL, TRIM52, LIPG, ODC1, IKBKB, GAD1, FADS2, SLC22A5, ACADL, GABRA5, ACP1, LBR, ITGA2B, CHPT1, FFAR4, NLRP3, GLS, ABCB1, NXPH1, PGD, CD47, ACVR1, PGM3, ATP1A1, AADAT, FAHD1, C1orf87, RAB3IL1, PEX2, ERBB2, ADM, BDH1, MIP, IFNA2, GSK3B, ME2, BCL2A1, PGF, NRP1, STS, MYB, GFPT1, SLCO4C1, TGFBR1, CHRM1, GNPAT, RBP3, TLR1, KCNN1, CALCA, CASP9, ABCC8, BCAT2, ATP10B, KLF10, SLC22A2, SLC6A4, CCND1, CXCR4, CHRM2, MS4A1, PTGES2, GRM8, FLT3, BRAF, NPAS3, FECH, GRIK3, CXCL1, VDR, ATP8B2, GRIN3A, SMPD1, LDHA, PDPN, TUBB, PARL, FOS, LPCAT3, DUSP2, CYP3A7, IFI27, PDK4, NOS3, EPHX1, MIF, PRC1, COX5A, MAP7, FGF7, GDF10, MLXIPL, QRSL1, HPGD, OPLAH, PTGER2, LEFTY1, MMP13, SORL1, OPRD1, GABRE, CLEC4M, SGMS2, RIMKLB, FGFR1, PCK2, IL5, PLA2G4F, LIF, PLA2G5, AKT3, FOXP3, ZNF536, SLC27A4, RNGTT, SLC12A2, TSHZ3, ADAMTS5, MAPK8, ADGRL3, KIT, NTRK2, DUSP19, MB, TYMP, HSD3B1, OXA1L, SGMS1, DBN1, LEP, CD58, GCK, GOT2, EEF1A1, FOXG1, ATP11C, CCNB1, TNFRSF10B, INHA, TTR, GPR32, PITPNA, NUDT6, TNFRSF11B, ATP8B3, CD63, CASP5, CYB5A, SIK2, CHRNA6, NADSYN1, IL18, SCD, CETP, CYP3A4, CA4, SELL, HBB, LEPR, FBP2, PITPNB, GPT, MTOR, BID, ATP1A2, ACSL5, F8, SLC16A1, SCG2, GABRA2, PNOC, SREBF1, NOX4, VCAM1, PTBP1, MC2R, SLC1A7, STAT3, KCNA4, GLS2, BNIP3, CTLA4, PINK1, NR3C2, ABCB4, RPS12, ATP8A1, LTA4H, GABBR1, CRH, YWHAG, BMP10, PRKG1, PAX5, PF4, LDLR, IL4, GRIK5, CDKN2A, MMP2, PLA2G4C, IL13, CCNA2, CGB5, F9, CTPS2, AREG, KCNA6, GRIN2A, IL1RAPL2, IGF1R, SULT2A1, GPX1, MLX, PIK3CA, SLC1A1, MME, SDC1, NTS, SLC10A2, MAP2K1, PCSK9, TIMP3, GAS1, PLA2G2F, BGLAP, FLI1, B2M, TNFRSF11A, SRD5A1, PLD4, PLA2G2E, LOC102724197, SEPHS1, GNRH1, SDHB, ACE, GABRR1, LPCAT1, ALOX15, GALR2, FGF17, CACNB4, MAPK1, IL1B, DNPEP, SLC12A6, CAV1, SLC8A1, GFAP, FGFR4, LTBP3, HRH2, PPIB, TAX1BP1, CYP11A1, GLUL, SLC2A3, CDC42, KCNQ1, CTSD, SLC22A4, SQSTM1, CES1, GATA4, PPAT, HSD11B2, CSF3, CACNB3, SLC4A8, MAP10, CCNH, EPHX2, SOD2, CYP24A1, PPP1R1B, PTS, HSPA8, CAD, ALDH18A1, POR, BMP8A, FGF11, LIPC, CACNB1, CYP26A1, HSD17B2, HBEGF, F5, CASP1, LHB, OPRK1, YWHAH, PML, HRAS, APOH, FGFR3, PLA2G12A, DAGLA, MUC5AC, TM6SF2, NAT2, BMP2, GRP, STX3, IFNA1, ALDH4A1, KDR, KCNA10, P4HB, TLR3, ACOT1, LYPLA1, DDC, PDIA2, GGT1, PPARD, MDH2, ADCYAP1, CXCL12, GHRH, KCNH2, F2, YWHAQ, ABCB7, GFPT2, SLC27A6, CYP4F11, APRT, CYP1A1, GLRA3, TIMP4, ASIC3, ATP11B, PLPP3, CCN2, VWF, EPO, MYH6, TOP2B, PTPN6, CLEC4G, ITGAL, ADK, GAS2, ADAM10, TUBA4A, NRG2, CYP21A2, GRIN2D, SLC12A4, GSS, GALNS, PDGFA, FABP3, SUOX, SDHC, TRPV3, CD79A, FABP5, PFAS, TXNRD1, MAP2K4, PLA2G2A, AZIN2, PRKCG, LTBP2, KITLG, TXN, PDP1, ABCG1, DDR1, SLC2A12, AR, THBD, GPT2, SERPINE1, GGT6, HTR3B, CACUL1, TH, TOP1, NPR1, TFF2, DSPP, ABCC2, GRK6, CYB5R3, VKORC1, GRIA1, BACE1, GAST, ASPH, PIK3R1, CDK4, SERPINA7, IGF2R, CYP4F2, NPTX2, HDAC1, AIFM1, RXRB, MMP7, SLCO1B1, GABRQ, HGF, IL11, FPGS, SLC7A11, KCNN4, TRIM22, MT3, NAGLU, GALR1, EIF2S1, PHOX2B, BECN1, GUSB, GRM2, BCL2L12, CMKLR1, ALPG, DNAI1, LPO, AOX1, ABCA1, SEMA5A, CYP1A2, HINT1, MAP1LC3B, UGT1A10, PSG2, RIF1, DHFR, FMO1, CMA1, PAFAH2, SLC10A6, S100B, APOE, CASR, UCN, PTGER3, HSPD1, CYP20A1, EDNRA, PPIG, SCGB1A1, CYP2E1, CD209, HSPA1A, ADA, FGF5, ALOX5, UGT1A9, ASNS, CNR1, GMPS, RAC2, TLR4, SEMA4G, RUNX1, TKFC, TRAF3IP2, SREBF2, DRD4, RYR1, PLSCR2, SLC23A2, CHRNA4, SLC4A1, OPRM1, PTPN3, SMAP1, TPR, ATP11A, FAH, ESRRB, CHRNA3, PRKCB, CPT1A, GABRA6, CHRNA10, CAMP, ITPR1, EPRS1, FDPS, SERPINF1, ATF4, HMGCS2, PDE4A, PLSCR1, ADORA1, SLCO1A2, ENPP2, AKAP1, CASP10, UGT1A1, LPA, SLCO1B3, CDK1, SNCA, GPR84, NR1H2, ABCG2, GRM1, PLD2, PLA2G15, AGPAT4, RBP4, PNMT, PTK2B, GSTO2, CAPN2, GDF2, THBS1, VAMP1, MAP2, GPX4, EPB41, SLCO2A1, GABRG3, TRPV2, CYP4F3, RPS27A, SERPINA1, PROS1, FABP7, TNXB, CFTR, KRT18, CYP19A1, ENPEP, PLEK, RPS6KA5, PLIN1, SLC25A22, RHO, CDKN1A, CDKN1B, SCARB1, HDGF, ELOVL5, ATP9A, PTN, CD40, NEDD4, NPTX1, CHRNB4, STIM2, CASP2, GATA6, NT5E, EGLN1, SLC1A3, LYPLA2, VEGFC, OLR1, TRAP1, ARSH, SLC2A1, GCLC, PBX1, KCNMA1, CHRM3, GRIK2, SLC25A18, PDX1, GDF5, LYVE1, MYCN, SCT, PCK1, SMAD3, TPH1, RYR2, GRHPR, SEMA3A, CACNA1D, POLR2L, TMPO, PCYT1B, BDNF, SRGN, HAX1, PLA2G4E, TGFA, NR1H3, UGT2B15, PIK3R5, GPC6, GJA1, PNPLA6, KRAS, RAF1, GDF9, PLAT, STX1B, AMPD3, LTF, SAA1, ESD, NFIA, MUC1, FGF21, CSF1, RB1, ADORA2A, KLK1, APP, TUBA3C, PTPN11, PADI4, ACSL3, KCNA3, CYP2R1, GRM3, AKT2, PNP, SDHD, AXL, KCND3, KCNC1, MAP3K1, FLT1, NRG3, NOTCH1, HBG1, FTH1, NCOA3, CXADR, GOT1, PITPNM1, SERPINA6, PLP1, GGT7, ACOX1, NR5A1, GGCX, FABP4, GABRB2, PTGS2, PROK1, EARS2, XIAP, ZFP42, PLA2G4D, PLA2G4B, HSP90AA1, FGF2, FGF18, CACNA1S, ACOT4, ADSL, GRIK4, SLC26A5, UGT1A3, TGFBR3, KCND1, GSR, G6PD, FGF12, CFP, DUSP1, HMGCR, LTBP1, PPARG, CYP2A13, GRIN1, ABCC11, ATP8B1, AKR1B1, PARP3, MPO, AASS, HOGA1, SYP, CALU, TKT, ELN, GABRB1, TFRC, EGFR, ABCD1, PLD1, TRPC1, HSD17B4, RARA, SOAT1, CHRNA7, HPRT1, RHOA, DLG4, OXTR, KCNA5, FGFR2, SLC12A1, IL3, RYR3, FXN, CDK6, GABRA3, CA9, PEBP1, APOA1, ABL1, CRAT, TNF, F7, ADCY1, CCL20, PLSCR5, SHBG, TNFRSF1A, CYP4V2, BCL2, SLC4A4, ALK, MAOA, IL2, IL10, CXCL10, ALPL, PCYT1A, CAT, VHL, ELANE, NR1I2, TFAP2A, TPO, TAF4, SPP1, GABRA4, MBP, FOXO1, PTH, APAF1, GAS6, PLA2G10, ESR2, BEST1, CA2, HSD3B2, PRKCD, PROC, ADAMTS3, MMP3, PEX16, NFE2L2, PTH1R, CLC, CREB1, SELP, TACR2, PLA2G3, ELOVL3, MOGAT2, KCNB2, SPRR2F, KNG1, FCER2, GSK3A, ATP8A2, PPIC, JAK3, BAD, DIABLO, VIM, MDK, S100A9, ADCY10, PTGS1, PRKCE, GPX2, GRIN2B, AGPAT3, TLR2, ELOVL4, DGKQ, KCNJ5, IFNG, FGF22, YWHAE, SLC4A7, LEO1, SPON1, PDGFB, S100A8, LPCAT2, ANXA1, HSPG2, RPS6, PTDSS2, EPAS1, FGF14, LYN, GNRH2, IFNB1, GSTT1, GABRG2, SLC5A1, GABRD, ARFGAP1, GABRG1, FYRD1, BMP7, PPA1, HNF4A, INS, GADD45A, OXT, LY96, GOT1L1, STAT6, PEBP4, GABRR3, GRM6, CYP2C19, HSF1, DPAGT1, TAC3, JUN, DDX42, TUBA1A, THPO, GK, ADRB1, SCN10A, PDGFC, CYP2J2, CSF2, UGT2B10, APOA5, CHRNA2, EGF, UCP1, NPY, CYP2U1, SFN, UMPS, PSMC6, SCN11A, LRAT, CEL, ORM1, MBOAT7, VIP, ALPI, FGF1, GH2, TGFB3, NTRK3, FGF6, HSPB1, DRD2, LCAT, PRKAA1, HLA-DRB1, CP, TF, FGF10, TNFSF11, GLRA1, PIK3R2, FGF20, CCND2, E2F1, PLIN2, CASP7, HSPA5, CHUK, MGP, ABCG5, AKAP13, HADHB, SETD2, BCAT1, DNMT3A, SLC2A2, GRM4, PRSS8, ACAA1, PSIP1, TPT1, GBA1, CRYAA, UGT1A6, HELLS, SLC22A6, SCP2, CGA, LCT, ADORA2B, SLC5A6, GLG1, IGF1, GC, IL2RB, TTF2, CASP4, OGFR, IL17A, PSAT1, PPARA, MAT2B, CACNA1A, IDO1, ITFG1, PLA2G12B, PHB2, MUSK, FABP2, AGXT, CPQ, ACSL4, SLC1A6, GCKR, HSPA4, BMP3, IVNS1ABP, TNNT2, SLC4A9, NRG4, VKORC1L1, PDPK1, TIMP1, PLCG1, ABCB11, GH1, ATP8B4, ALB, SPCS1, SLC4A10, FLG, STAT5B, IGFBP3, UGT1A8, NGF, PTHLH, ABAT, NR1I3, NPC1L1, SERPINA5, GMFG, ADIPOQ, TRPV1, KYAT3, CYP3A5, GABRP, ACOT7, PEMT, SCN7A, ACOT2, SCN9A, SEMA4B, ATP10A, CYP2C9, ARRB2, FGF13, GRIN3B, ANKK1, IL1A, MARK2, CYP2A6, TNFRSF8, RSAD2, PTDSS1, KYAT1, B3GAT1, MAP1LC3A, SLC27A1, POMC, CYP2C18, IRS1, P2RY12, TIMP2, CD59, SUMO1, IRAK1, LTBP4, MET, LPL, CDC25C, DNAH8, PTGER1, CHKA, PLA2G2C, CYP2A7, KRT12, CD163, CYP2B6, FGF8, GLYAT, ITIH4, MYD88, TSPO, CAMK2G, GGT5, ABCG8, SLC6A3, IL7, DRD3, SCIN, IL9, HPD, GRM7, GRIN2C, PLCD3, GABRB3, ALDH9A1, KCNC2, TJP1, CTPS1, BCL2L1, IDE, GPHN, APOB, CCL5, EFS, CCKBR, RARS1, NGFR, FGF4, AHR, SDHA, TLR7, IQCJ, TAC1, BMP6, DDX5, UGT1A4, COMT, CACNA1B, MYLK, GHR, LEFTY2, RASGRP1, PRKAB1, SOD1, FABP12, SIGMAR1, HTRA2, NRIP1, PLA2G2D, F2R, H3C15, CYCS, SNAP25, ACHE, ADPRH, GPAM, RAC1, GPD1, FBN1, FASLG, SULT1E1, KRIT1, PLSCR4, CYP27A1, CHAT, ACP3, PDGFRB, CHRNB3, CEACAM3, NAMPT, CYBB, RPS6KA3, HSD17B13, DCK, GLRA2, CLEC11A, CEACAM5, FGF19, GDF6, CHGA, CFLAR, PRDX5, CD160, ANGPTL6, CCR7, AKR1A1, PLD3, TRPA1, SLC12A7, VEGFD, PRL, GAL, CACNB2, VEGFB, MMP9, HMOX1, BAX, EDN1, CD40LG, CFH, DPYD, JADE1, CYP2D6, MYC, RXRG, KCNJ13, SLC22A8, FH, ADORA3, SERPINC1, CRIPTO, PTPA, ERAS, RIMKLA, TRPM8, HIF1A, SOAT2, PITPNM3, PRSS53, GAB1, ANG, PRKCA, SLC12A5, BIRC5, NCOA6, GSTO1, PLD6, NTRK1
